Paper: PMC6489019
Gene lists read by software from the paper's tables and supplementary files (Rummagene). Names were converted to human gene symbols, whatever the organism studied; row order is not kept.

Column: etm-17-06-4506.nxml--A_Upregulated_genes
Caption: downregulated genes (including CYP4A22, TMEM82, GLYAT, GBA3, APOF, SLC22A1, DNASE1L3, ECM1, CETP, and GLS2; **Table III**)  The 55 signature genes involved in the prognostic prediction systemGeneSPC24TGM3KIF20AESM1CDC20CDCA3CCNE1TNFRSF4COL15A1CELSR3CEP55CDT1C16orf59MUC13GPC3MMP11IGF2BP3STC2RAD51AP1CCNB1STILCA12PNMA3POLE2FOXD2MSX1ITPKAACTG2AKR1B10B, Downregulated genesCYP4A22TMEM82GLYATGBA3APOFSLC22A1DNASE1L3ECM1CETPGLS2GREM2AADATMMESRD5A2C9CLRN3IGFALSTMEM27ASPGSRPXMYOM2MT1FPTH1RFCN3HAMPMT1H
Genes (55): AADAT, ACTG2, AKR1B10, APOF, ASPG, C9, CA12, CCNB1, CCNE1, CDC20, CDCA3, CDT1, CELSR3, CEP55, CETP, CLRN3, CLTRN, COL15A1, CYP4A22, DNASE1L3, ECM1, ESM1, FCN3, FOXD2, GBA3, GLS2, GLYAT, GPC3, GREM2, HAMP, IGF2BP3, IGFALS, ITPKA, KIF20A, MME, MMP11, MSX1, MT1F, MT1H, MUC13, MYOM2, PNMA3, POLE2, PTH1R, RAD51AP1, SLC22A1, SPC24, SRD5A2, SRPX, STC2, STIL, TEDC2, TGM3, TMEM82, TNFRSF4
